Paper: PMC11604901 (part 3 of 3)
Source: Rummagene, which extracts columns of genes from supplementary tables. Genes are given as human symbols even where the study used another organism, and not in the table's order.

Column: 13555_2024_1298_MOESM1_ESM.pdf-92-IL2RA
Genes (43): AARS2, ADAMTSL5, AHNAK2, BRAT1, BSCL2, CAPRIN1, CBX1, CLCA4, CLK1, CSGALNACT1, CTR9, ELL, F13A1, FAM53B, GDE1, HSP90B1, HYOU1, INTS15, KBTBD6, MAP1B, MAT1A, MED12, MIB2, MRPL37, NFKBIZ, NOL6, NPHP4, PALB2, PARD3, PRDM10, RAB1B, RIPOR2, RPL41, SERPINB12, SKIC8, SLPI, SMCHD1, SPOPL, STRADA, TBL1XR1, UBE2N, VAMP3, ZHX2

Column: 13555_2024_1298_MOESM1_ESM.pdf-93-STRA8
Genes (43): ARHGAP40, ARMC1, ASGR2, ATAT1, CELSR1, CLTB, CYCS, FBLN2, GALNT3, GGA1, GPSM2, KCNJ18, KRT17, LGR6, LHFPL5, MINK1, MYO18A, NKPD1, PIGO, PLAGL1, PREP, RAB25, REL, REPIN1, RPS14, RPTOR, SF3B4, SHCBP1, SKIC2, SLC6A14, SPCS2, STEAP3, TFEB, TMEM109, TMEM87B, TNC, TTC13, USP11, WDR45, WWOX, ZC3H11A, ZNF182, ZNF248

Column: 13555_2024_1298_MOESM1_ESM.pdf-94-ZFYVE27
Genes (40): ARHGAP30, ARL6IP4, ARL8B, ATP9B, BECN1, CALU, CATSPER2, CHD7, CKB, CUL4A, DNMBP, DUOX1, EFHC2, EWSR1, IFIH1, LYAR, NFIX, PCSK6, PEPD, PGRMC1, PIP4K2C, POLDIP2, PRMT2IP, RBMXL1, RPS27, RRP12, SACK1D, SLC9A2, SUMF2, SYTL2, TLE3, TPPP3, TSG101, XPC, ZCCHC14, ZNF384, ZNF592, ZNF808, ZNF81, ZNF830

Column: 13555_2024_1298_MOESM1_ESM.pdf-95-LOXL4
Genes (45): ABLIM1, ANAPC16, ARRB2, ATL2, CDH19, COPZ1, CPSF1, DLGAP4, DNAH1, FAM193B, FBXO30, FLNA, GNAI3, H2BC5, HAX1, LMBR1L, LTB4R2, LY6G5B, MATR3, MICAL2, NME1, OSBPL2, PCBP1, PLEKHB1, PPA2, PPP1R10, PSMA3, PSMB2, RBM19, RNF7, SAFB2, SCAPER, SF3B1, SLC68A1, SMAD9, STXBP3, SYT11, TAF6, TUBGCP4, VASH1, VDR, WAPL, WASF2, ZFYVE16, ZNF692

Column: 13555_2024_1298_MOESM1_ESM.pdf-96-TSR1
Genes (41): C3orf70, CA2, CARMIL1, CCAR2, COPA, DDIT4L, EHF, EME1, ETV7, FAM162A, FGFR3, FHIP2B, GTF2I, IKBKE, INO80E, ISM1, JAK1, KIF13B, MAFF, MAP1LC3A, MIA3, MORN4, NVL, PDCL, PDIA3, PLEKHG1, PPP2CA, PTPN6, RGL2, RNF222, SLC16A4, SPIN4, SRP54, STRAP, TAF4B, TMEM234, USP10, VCAN, VPS18, ZNF654, ZXDC

Column: 13555_2024_1298_MOESM1_ESM.pdf-97-MT-RNR1
Genes (37): ADAT1, ALG12, ANKRD44, ARHGAP32, ARHGDIB, CCL22, CLDND1, CRYAB, GAN, GAR1, HSPA9, MDGA1, N4BP2L2, NDUFS5, NDUFS8, PACS1, PLXNA1, PPP6R1, PRDM1, PSD4, PYCR3, RAET1L, RIPK1, RNF19A, RNF216, RPS6KB2, SESN1, SH3GLB1, SSBP1, STK35, TAF1B, TIPE1, UBE2O, USB1, ZC3H18, ZNF823, ZNF880

Column: 13555_2024_1298_MOESM1_ESM.pdf-98-NDUFS7
Genes (39): AAMP, AGFG2, ANKRD2, ANKRD35, ARMC9, BLVRB, CCNJ, CHTF18, COX5A, DHX37, EFNA1, EGFL8, EMC7, ETFA, GGT7, H3C4, MEA1, MRM3, NFASC, NPR2, OAT, PRICKLE3, RGMB, RNF141, SCAMP4, SCFD2, SERINC4, SLURP2, SMARCA4, TCF25, TMEM179B, TMEM229B, TOP3B, TRMT13, TSSK4, TUBB2A, VPS53, WDR83OS, ZNRF3

Column: 13555_2024_1298_MOESM1_ESM.pdf-99-CEP192
Genes (43): ABI3, ACOT11, AOC1, BARD1, BUB1, CANT1, CCNL1, CTTN, CYB5A, DDX1, DNAAF5, EPN2, FERRY3, FZD6, GRHPR, IGFBP5, IGHMBP2, LRCH3, MPZL2, MTMR1, NAA20, NCAPG, NHERF1, NID1, NIT2, PCDHGA5, PCMTD2, PLA2G4A, QNG1, RTL10, SAMTOR, SEC31A, SELENOF, SMG6, SRCIN1, SRGAP3, TP53I11, TP63, TPM2, UROD, ZNF276, ZNF800, ZNF816

Column: 13555_2024_1298_MOESM1_ESM.pdf-100-WDR11
Genes (43): C2orf42, CASP4, CCNDBP1, CHORDC1, CHURC1, CIMAP2, DDI2, DHX57, E2F8, EFCAB14, FUT2, GIGYF1, HNRNPDL, INCENP, ITGB1, KLHL25, LDB2, LDHB, LNX2, LUC7L2, MAGED2, MOSPD2, MTREX, NUDT17, OPA3, OXER1, PADI1, PLAGL2, PPCS, PSTPIP2, RBM4, RDH11, ROR2, SHISA5, SMPD1, TDG, THOC1, TMPRSS6, UBQLN2, UQCR11, ZBED6, ZBTB39, ZDHHC3

Column: 13555_2024_1298_MOESM1_ESM.pdf-101-FSCN1
Genes (40): ANAPC2, ANKRD52, ARPC4, B4GALT4, BCL7A, BLCAP, BRD1, CDK5R1, DENND2C, DHX16, ECHS1, EDA, EGLN3, FANCM, FLCN, GIPC2, HFE, HSPA6, INTS3, IRF2BP1, MAP7, MED15, MED22, MEF2D, NAV3, NUP155, POMP, PSMD10, PVR, RHBDF2, SACK1C, SLC12A6, SLC16A13, SON, TICAM1, TNK2, TOX4, TRAF2, WASHC2C, ZNF614

Column: 13555_2024_1298_MOESM1_ESM.pdf-102-POC1B
Genes (38): AASS, ABCF3, ACIN1, AP1G2, AP1M1, ARHGAP12, ASS1, BDKRB2, CAPNS2, CAPZB, CMTM6, DLX6, DNASE1, EPB41L5, FBXO44, FCGR3A, FNTB, LEPROT, MYPN, NELFE, NOP14, OAZ2, OFD1, PACSIN2, PGM2, PI15, PPOX, RDH10, SENP8, SYNJ1, TEAD4, TMED9, TTC21A, UTP25, VPS13A, WDR91, ZNF26, ZNF420

Column: 13555_2024_1298_MOESM1_ESM.pdf-103-LSP1
Genes (41): ABCA2, ABCA5, ACTR3B, ADSS2, AFAP1, ARHGEF16, ATXN2, C5orf24, CBLL1, CCDC88C, CHST15, CLTA, COX8A, CPEB2, DDR1, EAF1, EMC3, ERAP2, ESRP1, FAM120B, GNAS, HOXC11, IFT80, KIF5B, MAPK7, PARS2, PHGDH, POLD3, POLK, RAET1G, RET, REXO2, RRBP1, SLC18B1, SLCO2A1, TRMT112, UBXN1, XAB2, YME1L1, ZC3H4, ZFAND3

Column: 13555_2024_1298_MOESM1_ESM.pdf-104-ARL15
Genes (44): AGAP1, ANK3, ANKZF1, ATF1, ATP13A2, BRD8, CAPN2, CCR6, CDC50A, CDH13, CHAF1A, DPF2, ENPEP, FIGNL1, FMNL3, HNRNPA2B1, HPS5, IL34, KANSL1L, KIF20A, LRCH1, LRP12, LTB4R, MAP3K5, MUC19, NF2, PKM, PLCD4, PLCXD1, POFUT1, PPRC1, RRP1, SEMA6D, SLC4A1AP, SPC24, SPRR2G, TAX1BP3, TFAP2A, TRAPPC11, TRIM29, WNT7B, ZNF711, ZNF778, ZSCAN18

Column: 13555_2024_1298_MOESM1_ESM.pdf-105-CBR4
Genes (46): ACAT1, AK3, BMP2K, BTN3A2, CDK4, CLUH, FBXO27, FBXO38, GCFC2, GTPBP4, IMP3, INAVA, IRF2, KCNK6, KIAA1671, KRT78, LCE5A, LIPK, LMTK1, MCM5, METTL4, MGP, MPDZ, N4BP2, NDC80, NDUFA1, NDUFA6, NUMB, PACSIN3, PGD, PIBF1, POC1A, POT1, PRKAA1, PSMB8, RALGAPA2, RANBP9, RIPK4, SENP7, SEPTIN7, TDP1, TMEM123, TRIM68, TRMT1L, UMAD1, UPK1A

Column: 13555_2024_1298_MOESM1_ESM.pdf-106-ASPH
Genes (41): ABHD18, ANKK1, ANKRD36C, AP3S1, ATP10B, CLDN3, CLIP2, CLIP3, DUSP1, FBXL5, FOXRED2, FUT1, GCNT2, GLTP, HNRNPH1, IQGAP3, KCNK18, KNTC1, LRRK1, MAGEB2, MFSD1, MGST3, NICN1, OR10AD1, PARN, PDK3, PNPLA3, PRKDC, RAB3D, RRS1, SLC30A4, SLC43A2, SOX5, SPINK6, SSH3, TARBP1, TBC1D14, TMX2, TSPOAP1, VMA22, WIPF3

Column: 13555_2024_1298_MOESM1_ESM.pdf-107-TBCK
Genes (40): ARMC7, ATE1, ATG3, ATG4D, BCKDK, BRD3, CATSPERZ, COL4A5, EIF1AD, EIF4E, EMB, EP300, FTL, HGS, HLTF, HSPBAP1, KPNA1, LAMA3, LETM1, MAP4, MSI2, NAP1L1, NASP, NDE1, NUDCD1, OTOP3, PEX6, PSMD11, RAB11FIP4, RCOR1, RPRD2, RRM2B, RSPO1, SPOUT1, SPTLC3, THBS1, TTI1, UTP3, VARS2, XYLT2

Column: 13555_2024_1298_MOESM1_ESM.pdf-108-BTC
Genes (39): ABI1, ACADSB, AUP1, CARNS1, CUTA, DAP3, DEPTOR, EFCAB7, ENTPD3, ERRFI1, FJX1, GNA15, HOMER2, HOXC10, IKBKB, INPP5K, MTHFR, NDUFB4, NIPAL2, OXA1L, PELI1, PHC1, PHYHIP, PNPLA7, PPP2R3A, RAB35, RAD54L2, RTRAF, SCD5, SIRPA, SPDYE3, SRRM1, TAOK3, TFAP2C, TMEM131L, TMEM203, VANGL2, ZNF526, ZUP1

Column: 13555_2024_1298_MOESM1_ESM.pdf-109-AC069547_1
Genes (46): ADAM11, AMBRA1, ANKMY2, AP2A1, AP5S1, ATG2B, BCL2L2, CEMP1, DOCK5, DTHD1, ECE1, EPHA1, HEPH, HK3, HMGCR, IER2, IKZF4, KDF1, LAMTOR5, MCU, NSFL1C, NSUN2, PLSCR4, PMVK, PRR3, PSMD9, RBM39, RNASE1, RTL8B, SAMD9L, SDHB, SGTB, SHROOM2, SIRT1, SLC16A10, SPDYE21, SRRM3, TCHP, TM4SF1, TNFRSF13C, TRPV3, TSPAN14, YOD1, ZBTB2, ZC2HC1A, ZNF45

Column: 13555_2024_1298_MOESM1_ESM.pdf-110-AC017116_2
Genes (41): ASB14, BTRC, COX7A2L, CRIP2, CTTNBP2NL, DNAJB4, EDC3, FNBP4, GABRE, GPATCH2, H2AJ, HSPA13, IFITM2, INPP5E, LDB1, MAVS, METTL8, MT1X, MTRR, NANP, NHLRC1, NLGN3, NMNAT1, PGS1, PLK1, PRKX, RECK, RTP1, SDHA, TET1, THTPA, TPPP, TRANK1, TYW1B, U2AF1L4, USP32, USP54, WASF1, WNT10B, XG, ZNF383

Column: 13555_2024_1298_MOESM1_ESM.pdf-111-FAM131A
Genes (41): ACOX3, ADI1, ANKRD13B, CCAR1, CCDC137, CDCP1, CENATAC, CORO1C, COXFA4L2, DNAJC8, DTX3, EEIG1, EPM2AIP1, EPS8L1, GCC1, KRT6B, MICU2, MYO6, PCDHGA10, PEX5, PHLDB3, POLR3E, RAB6A, RANBP10, RASSF5, RASSF9, RNF111, SAP130, SART3, SCIN, SLC1A6, SLC49A4, SLF1, SPAG5, SPICE1, TAB1, TMIE, TOMM6, ZNF292, ZNF34, ZNF432

Column: 13555_2024_1298_MOESM1_ESM.pdf-112-AP000648_9
Genes (45): ADORA2B, AMDHD1, ATP2C2, ATXN10, CCNL2, CEP95, CNNM4, DLX5, FKBP5, FOLH1, FRMD8, GCSAM, GPALPP1, HLA-DOA, HMGCS2, ITPRID2, LAMP3, LRP4, LRP5, LRRC37A3, MRPL14, MUCL1, NUDC, NUP107, PAK1, PCDHB10, PNPLA1, PSG5, PSMA5, PTK2, RAD50, RNF2, RSL24D1, SCRN3, SEC23B, SEM1, SERINC2, SOCS4, SSR3, STARD7, SYT15, TNFAIP3, WWC1, ZNF717, ZNF765

Column: 13555_2024_1298_MOESM1_ESM.pdf-113-THSD4
Genes (41): ANXA4, ARHGEF2, BCL11B, CPXM1, DGKQ, DNHD1, FAM234B, FANCL, FKBP15, GIT1, GPX1, GTF3C1, HELQ, HID1, IFITM1, INPP5J, KIAA1191, LARS2, LGALS1, LHFPL3, MAP3K8, MED17, NCDN, NDUFA11, OSBPL6, PPP1R3E, PTPRF, RAB40C, RPS21, SH2B1, SLC16A1, TFCP2L1, TKT, TMEM14B, TMEM14C, TXNDC16, USP42, VPS52, WWP2, ZDHHC17, ZNF587

Column: 13555_2024_1298_MOESM1_ESM.pdf-114-HTATSF1
Genes (42): ADGRF5, AEBP2, AGTPBP1, AP3M1, ARHGAP25, ARID2, ARRB1, ATP6V1E1, C4orf46, CDK19, CLEC11A, DARS1, DCAF8, DMTN, DNAJC5, DRG2, GBP3, GFM2, GLS2, GYS1, HUWE1, ITPRIP, KDM4C, KRT1, LLGL2, MACROH2A2, MICU1, NR1I3, OLFML2B, PARP10, POLG, PRAF2, PROSER1, SBF1, SHANK2, SLC35A4, SLC60A1, TGS1, WHAMM, ZNF222, ZNF557, ZNF587B

Column: 13555_2024_1298_MOESM1_ESM.pdf-115-PTER
Genes (43): AP4B1, APOL1, ASH2L, ATP1B1, CASZ1, CCN6, CCNE1, DUSP10, ELOVL4, GAA, GFOD2, GPHN, GSTCD, HDAC4, HEYL, IPO8, JMJD7-PLA2G4B, MROH1, MX2, NIN, OCLN, OXGR1, PAWR, PLCG1, POC5, POLE, PSMD2, RAB8B, RASA2, RPAP3, SPARCL1, TCP11L1, TIPE3, TMED4, TMEM9B, TPD52L1, TRABD, TRIM6, UBE2V1, XPNPEP2, ZNF343, ZNF618, ZNF696

Column: 13555_2024_1298_MOESM1_ESM.pdf-116-PLA2G4E
Genes (44): ADAMTS13, ATP13A1, BTG2, C1QTNF3, CIP2A, CUL9, CYP4F22, DGCR2, DGKZ, ETV3, FANCG, FGFRL1, GTF2H2C, HSPB2, KCTD14, MAT2A, MFAP1, MORC3, MRPL15, MSH6, MYO1E, PARP4, PLEKHF2, PTDSS1, RALGPS2, RBM33, SEC22B, SLC25A32, SLC39A6, SLC6A9, SMIM13, SMPDL3A, SPTAN1, SRGAP2C, STK38L, TCOF1, TJP3, TMX3, TOLLIP, TYRO3, USP5, XKRX, ZNF416, ZNF764

Column: 13555_2024_1298_MOESM1_ESM.pdf-117-FBXO3
Genes (41): ABR, ADRM1, ATP5MJ, ATP5PF, AURKB, BTBD10, COMMD3, DDB1, EFCAB11, ELK1, ENTPD4, FURIN, GPR68, IFNGR1, IGSF8, KMT2D, L3MBTL2, LAMA5, MAL2, MELK, NUDT12, NUP188, NUP43, OTUB2, PCNT, PLEKHA5, PPIL2, PPL, RAD18, RAVER2, RNF214, RPAP1, SH3GL1, SLC2A10, SLFN11, SRSF6, TAF1C, TMEM181, TMEM255A, VPS33B, WDR53

Column: 13555_2024_1298_MOESM1_ESM.pdf-118-GOLGA2
Genes (43): ABCA7, ABCF2, AGAP9, ARHGEF26, CCL28, CD200, COL16A1, CPAMD8, CYP3A4, DCTN3, DENND2B, DHX32, DLX3, DPP9, DUOXA1, EFEMP1, ERCC6, GAREM2, GPR17, KIF4A, MALL, MAP3K12, MRC2, MRPL3, NIPAL1, OLFML2A, PCDHGC3, PDCD7, PLA2G4B, POLR2G, PPP2R5C, SARM1, SH3RF2, SMARCA1, SMC2, SRRT, SSBP3, TMA7, TMCO4, TMEM43, TTPAL, VPS41, ZC3H12A

Column: 13555_2024_1298_MOESM1_ESM.pdf-119-WNK2
Genes (44): ABTB3, ACAA1, ALDH3A1, APBA3, ARMCX5, ATP5MF-PTCD1, ATP6V1B2, BTBD19, C1orf21, CD5, CFH, CNOT7, DDX23, DENND11, DVL2, EBP, EDEM1, EMC10, GLCCI1, HSF2, IRF1, KLHL12, KLHL7, LRPAP1, PARP9, PCNX2, PLAU, POLR3F, PRLR, RPL36AL, SLC13A2, SLC16A5, SLC29A3, SMPD4, SQOR, SRSF2, SYT17, TOPORS, TRADD, TUT4, UNC5CL, ZDHHC18, ZNF141, ZNF564

Column: 13555_2024_1298_MOESM1_ESM.pdf-120-SNW1
Genes (39): ACAD10, ANKEF1, CHID1, CRCT1, CRKL, CXCR5, DDX46, DPH7, EPHB3, EXOG, FUS, GNG5, H1-0, IBA57, KLK10, KRT72, OR51B6, ORC2, PAFAH2, PLXNA2, POLR2A, PPM1J, RABL2A, RBM42, RNF149, RNPS1, SDHC, TIMP1, TMEM45B, TMPRSS5, UBA6, UQCRH, USP33, UVSSA, VPS37B, ZCWPW2, ZFYVE19, ZNF211, ZNF212

Column: 13555_2024_1298_MOESM1_ESM.pdf-121-UHRF1BP1L
Genes (37): ABTB2, ANPEP, APP, ARAP2, ATOSA, C5orf34, CNKSR1, CPM, DDA1, DLGAP5, DPY19L3, ELOVL6, FANCF, ILDR1, INPP5B, LSM4, MASTL, MRTFA, NAA16, NBPF3, NOTCH2NLA, PLA2G2F, PLA2G4F, PLPP6, PRP4K, RING1, SETD1B, SFXN1, SIVA1, SNAPC4, TGFA, THBS3, TLR5, TMCO1, TTYH3, URB2, ZNF335

Column: 13555_2024_1298_MOESM1_ESM.pdf-122-ARHGEF28
Genes (43): API5, ARHGEF35, BMP8A, BOC, CLPTM1, CTAGE4, CTNNBIP1, DDX54, DHX35, DRGX, ENOX2, EPAS1, EPHX2, FKBP4, GBP1, GFUS, HACL2, HPGD, KIF23, LYNX1-SLURP2, MOB1A, MYRF, NAF1, NDUFA9, OCRL, OST4, PRPF31, RAB3IP, RAPH1, RASAL2, RNF128, SGK3, SLC25A12, SLC5A1, SRGAP2, SUPT6H, TBC1D26, THRA, TMEM184A, UGP2, VWA7, WWTR1, ZNF791

Column: 13555_2024_1298_MOESM1_ESM.pdf-123-CUL2
Genes (41): ASB3, B3GALT5, C5orf22, C6orf15, CARS2, CCDC85C, CRIP1, CX3CL1, DBNL, DCAF17, DOCK2, DOCK6, FBXW11, FOSL1, FRY, GLYR1, IRF5, LAP3, NDUFC1, NUCLEOLIN, PDK1, PKN2, POLL, PROSER3, PTPN1, RAP1GAP2, SLC26A11, SPTSSB, SPTY2D1, SS18, STAP2, SUMO3, TMEM230, TOR1B, TRAPPC5, TRIM5, TRPV4, ZNF256, ZNF606, ZNF607, ZSCAN12

Column: 13555_2024_1298_MOESM1_ESM.pdf-124-FBXO2
Genes (43): ALOX12, AMMECR1, ANAPC11, ANAPC13, APEX2, ARB2A, ARMH3, ATAD3A, BTAF1, BTN2A2, CHTF8, CNEP1R1, CNTROB, EXOC3L4, FGD6, GOLGA8B, GSR, HSPD1, INTS9, M6PR, MEGF6, MYSM1, PKNOX2, RAD51B, RANBP3, RPL17-C18orf32, SKIL, SLC24A1, SLC6A6, SRRM4, SUDS3, TANC1, TBC1D2B, TMPRSS13, TPGS2, TRIM3, TTC19, TTC31, USH1G, VKORC1, ZNF165, ZNF317, ZNF41

Column: 13555_2024_1298_MOESM1_ESM.pdf-125-GATAD2B
Genes (43): ADAM10, AOAH, BBOF1, CD36, CD82, CLSTN1, COG5, CRYBG3, DNMT3B, EXD2, FKBP9, GAB1, GTF3C3, HMCN1, IL7, KDM2A, KDM7A, LDAF1, LZTS1, MEX3C, MYH9, MYO1G, OTULINL, PCSK7, PLEKHA1, PRKAR1A, PRKCZ, RCCD1, RIMKLB, RPRD1B, SDE2, SERINC5, SLC35F2, SLC44A2, SLC9A9, SNRNP200, THRAP3, TYK2, VPS25, ZMYND8, ZNF596, ZNF75A, ZNF766

Column: 13555_2024_1298_MOESM1_ESM.pdf-126-RHBDL2
Genes (43): ADAM9, AP3M2, APEH, ASB7, CNOT10, CPZ, CYB561D1, DDX10, DIS3, DNAAF10, EDARADD, ELMO3, FANCD2OS, IFIT2, ITSN2, MAP2K7, MCF2L, NFX1, NIM1K, NTM, PCED1B, PIK3R6, PLXDC1, PRKRA, RAP1GAP, RHEB, SACK1A, SACK1F, SBNO1, SEPTIN8, SGSM1, SLC29A1, SLCO4A1, SNRNP48, SNX3, SYNC, TRMT10A, TSPYL1, WDR77, ZNF333, ZNF527, ZNF611, ZNF799

Column: 13555_2024_1298_MOESM1_ESM.pdf-127-HSDL2
Genes (43): ABHD17C, ARHGAP18, C5orf63, CERS3, CORO6, CUL1, DLD, FAM227A, FIP1L1, GOLGA7B, GPRC5C, IRAK3, IRF3, KDSR, KRT31, LMBRD2, MAPDA, METAP1D, NCK2, NCOR1, NECTIN1, OBSCN, OSGIN1, PBX3, PFKL, PIGR, POU3F1, PSMC6, RAF1, SH2D3A, SVEP1, TP53, TPSB2, TRIM37, TROAP, TSC22D4, USP45, WNT4, XKR8, ZC3H7A, ZFC3H1, ZNF253, ZNF518A

Column: 13555_2024_1298_MOESM1_ESM.pdf-128-AFAP1L2
Genes (39): AK9, ARMCX4, BAG3, BUD31, CDC123, CHMP7, CRY2, CWF19L2, DIP2A, EGR3, EXPH5, FAM81A, FANCD2, GLMN, GPLD1, GTF2E1, KAT6A, MCTP2, MYOZ3, NSF, OSBPL3, OSTF1, PFKP, POLD2, PRRC2A, PSAT1, RAD54L, RPL28, RTKN, SEC24C, SFI1, SNX4, SUPT16H, TGFBR3, THAP6, TOGARAM1, TUBA4A, ZNF512, ZNF845

Column: 13555_2024_1298_MOESM1_ESM.pdf-129-DZANK1
Genes (47): ACTN1, AGXT2, BBS9, BGN, CEP85, CHMP1A, CSK, DHX38, DMPK, DNAAF2, DOK3, EPPK1, FBXL8, GBE1, GM2A, INPP5D, JMY, KCNK5, KIAA1328, KIF11, LPCAT2, MARS2, MCCC2, MOB3B, MSL2, MZT1, NCLN, NEUROD2, NR1D2, ORMDL1, PBXIP1, POGZ, PRKCSH, PTPN13, RASA3, RBX1, RFC5, RSU1, SELENOI, SPATA2, SYK, TAP1, TBC1D10A, TXLNG, UTP15, ZCCHC4, ZNF562

Column: 13555_2024_1298_MOESM1_ESM.pdf-130-MLLT6
Genes (40): ACAD9, AREG, ATG16L1, BCL11A, C2CD2L, CA13, CCDC97, CFAP52, CHAF1B, CMTR2, DCAF4L2, DNAJA4, GPT2, HDAC6, KLC3, KLHL24, LEO1, ME3, METTL3, MYD88, NFS1, PLEKHG3, PPIP5K1, PPP1R13B, PTGES2, RBPJ, RMI2, RNF10, RPL7L1, RPS6KA6, SLC38A1, SUPT3H, TBCD, TSTD2, UPRT, ZNF263, ZNF266, ZNF3, ZNF718, ZNF790

Column: 13555_2024_1298_MOESM1_ESM.pdf-131-IKBKG
Genes (46): ABHD5, ACSL6, AKAP13, ALDH18A1, APBB2, ATG16L2, BARX2, CACNA1G, CDC50B, CDH5, CDS1, CDS2, CFTR, EPHA4, GALNT7, GARRE1, GFM1, GMIP, GPATCH11, HLA-DQB1, HPX, IPPK, IVNS1ABP, L3MBTL4, LRP1, MAPKAPK3, MAU2, MED27, MINDY1, MOGS, MYO5C, NEURL1, PPM1F, PPP6R2, PRPF8, RNF207, RPTN, SS18L1, TIRAP, TUG1, TYSND1, UBTF, VPS13B, XPO4, ZKSCAN1, ZNF320

Column: 13555_2024_1298_MOESM1_ESM.pdf-132-CNST
Genes (41): AP3B1, ATXN3, BZW2, CEP164, CRABP2, DES, DPAGT1, DYNC2I1, EPB41L4B, FAN1, IFI30, IRF2BPL, MBD4, MYADM, P3H2, PCGF3, PIGG, PIP5K1B, PLCD3, POLR3G, PSPC1, RAB38, RASA4, SBF2, SETD2, SLC33A1, TCF3, TNFRSF10A, TRMT5, TSC22D2, TSNARE1, ULK1, USP30, VIPR1, XAF1, ZFP41, ZNF217, ZNF350, ZNF354A, ZNF701, ZNF786

Column: 13555_2024_1298_MOESM1_ESM.pdf-133-BCOR
Genes (41): ABCB1, ABCC5, AMOTL2, ANKRD50, ATP6V1H, BTF3L4, C3, COLQ, CRELD1, CYP11A1, DMWD, DOP1A, FLNB, FMO4, FRRS1, GALNS, GOLGA8A, GRB10, HARS1, HERC4, KLHL18, KLHL21, LIN7C, MMUT, MRPS7, NOTCH1, NUFIP1, NUP160, OSTC, P2RY10, PAQR3, POLR1A, PRKAG1, REV1, RNF223, SAMSN1, SLC25A23, STMP1, TBX5, TRAPPC3, UBL5

Column: 13555_2024_1298_MOESM1_ESM.pdf-134-AC019080_1
Genes (39): ANKS1A, APC, ARHGAP19, BLZF1, C6orf136, C9orf78, CHRNE, CLPB, CYP4F3, DENND4C, DIO2, DNA2, EFTUD2, EPHX1, FAAH, FAM167A, GAB2, GABPA, GPR157, H3C2, HOOK1, HYDIN, KLHL22, LEMD2, LYSMD1, NDUFB10, PDE8A, PFDN1, PKMYT1, PUM1, RCOR3, RNASE7, SF3B3, SH3BP5L, SMURF2, SPTLC2, THBD, TMPPE, ZBTB34

Column: 13555_2024_1298_MOESM1_ESM.pdf-135-KRT73
Genes (39): ANO1, ARCN1, ATXN7L2, BRD2, CENPC, CHST12, CLDN23, CNIH4, DNAJA1, ETS2, FERMT1, FOXQ1, GDF7, GPR39, IDI1, LDLRAP1, METAP1, METTL16, NECTIN4, NKTR, NOC2L, OR4C12, PITPNB, PSME2, PSMF1, PTPN14, RASGRP3, RDH13, RGS20, RNF31, RUSC1, SLC25A40, STK40, TSN, UBFD1, UBXN4, USP15, WNT2, ZNF346

Column: 13555_2024_1298_MOESM1_ESM.pdf-136-STT3A
Genes (42): ABCE1, ARL17A, BCAM, CBX6, CDK10, CIT, CRNKL1, CSNK1D, DOCK1, DOHH, DRG1, EFNA5, GOLM1, GSTA3, H3C1, ID1, KIFAP3, KY, LRRC8A, MIPEP, MISP, P4HA1, PARP1, PDE1B, PREPL, PRRC2B, RASA4B, RFNG, RFWD3, RRN3, SESN2, SFT2D2, SLC19A2, SLC22A15, SLC9A1, SMC4, TMEM63A, TOMM20, UBXN11, VRK2, ZDHHC9, ZNF672

Column: 13555_2024_1298_MOESM1_ESM.pdf-137-FGD3
Genes (42): AFTPH, ARHGAP24, ARID1A, ARID4A, ARL2, CAPRIN2, COPS7B, CSNK1E, CYREN, DCAF1, DHDDS, DHX58, DMTF1, EIF1AX, FADS6, FHOD3, FOSL2, GZF1, HIVEP2, ILF3, KMT2E, MRPL51, NDUFB7, NDUFS4, OGA, OPTN, PAIP2B, PIGA, PON2, RBM5, SLC7A8, SRSF1, TAF9B, TEX10, TMEM205, TRAP1, WDR45B, WIZ, YIPF3, ZBTB17, ZNF319, ZSWIM8

Column: 13555_2024_1298_MOESM1_ESM.pdf-138-ZCCHC7
Genes (42): AADACL2, ABCC1, ACKR1, APPL2, BCLAF1, BMP2, CACYBP, CCDC82, CHEK2, CPNE1, CYP2E1, DEGS2, DHRS1, ERG, ETV6, FBLL1, IMP4, IQCB1, LONP2, MMS19, MRPS6, MX1, OPA1, OSBPL5, PER1, PHAF1, RABAC1, SCPEP1, SEMA4A, SNX1, SNX14, STMN1, STMND1, TRMT61B, TUBG2, USP38, WDR72, ZBTB40, ZFAND5, ZMYM6, ZNF573, ZNF750

Column: 13555_2024_1298_MOESM1_ESM.pdf-139-SDCBP2-AS1
Genes (44): ABCF1, ARHGAP45, ATXN7L3B, B3GNT2, BCL2L2-PABPN1, BMP1, CRNN, CTNND1, CUX1, DCAF12, DHRS7, ERCC5, ERLIN1, GLRX3, GMEB2, GOT2, HIGD2A, IL37, MAP4K5, MAST3, MED8, MRPL43, MYH3, NAA15, NSUN7, NUDT19, OGN, PIGC, POLM, POLR2B, RAB3GAP1, RASGRP1, RRP15, SIGMAR1, SLC25A24, ST7, TAF8, TBL1X, TCN1, TET2, TTC39B, UCN2, XPO6, ZNF488

Column: 13555_2024_1298_MOESM1_ESM.pdf-140-NMNAT3
Genes (44): ACAT2, ADH5, ATP5F1E, AXIN1, CHST3, CLINT1, EFCAB6, FARP2, FBN1, FILIP1L, GON4L, HPS4, KPNA3, KREMEN2, LBR, LCE2D, MAB21L4, MICOS10, MIER2, NARS1, PEX1, PFKFB2, PLXNB1, PPME1, RABEP2, RARS1, RBBP7, RHOT2, SLC27A4, SLCO3A1, TDRD7, TEK, TMEM129, TNFRSF11B, TNRC6B, TNS1, TPP2, TPST1, TSHR, VPS33A, VPS35L, ZNF613, ZNF621, ZNF736

Column: 13555_2024_1298_MOESM1_ESM.pdf-141-DENND6A
Genes (43): ARF6, ARFIP1, ARHGEF18, AUTS2, BOD1L1, BUB3, CDIP1, CEP170, CFLAR, EHD4, ELOB, ERVV-2, FBXW7, FRS2, LAMTOR1, LARP4, LCE2A, MICALL2, NDUFS3, NEO1, NOP58, NUBP2, NUDCD3, P4HA2, PCYOX1L, POLR1D, RIN3, RMND5A, RRM1, SEC11A, SLC15A2, SLC34A2, SLC35A5, SLC35G1, SND1, SRSF5, TAF1, TEF, TPRN, TRIQK, TSC1, USP35, ZC3H6

Column: 13555_2024_1298_MOESM1_ESM.pdf-142-MTCYBP32
Genes (39): AXL, CHMP1B, CLEC7A, CRISPLD1, CSF1R, CSF2, DEPDC5, DYNC1LI1, EDDM3A, ETF1, FRMD6, GLB1L, GOLPH3L, H2BC21, HECTD4, HEXA, LRIG1, MPHOSPH10, NCOA6, NDUFB6, NRSN2, NUP98, PCDHB15, PGLYRP3, PIGW, PIK3C2B, RAB5A, RXRA, SHTN1, SOX13, SPIRE1, TMEM41B, TRMT61A, TSLIG3A, UBXN2B, UCHL3, YEATS2, ZKSCAN3, ZNF134

Column: 13555_2024_1298_MOESM1_ESM.pdf-143-SLITRK6
Genes (40): AMER1, CAAP1, CMPK1, FANK1, FCER1A, FIBP, FXYD4, GSDME, HEATR3, HNRNPR, HPRT1, IFFO2, IFIT3, INTS10, KHNYN, KLF8, MFN2, MPV17, NUCB1, OSBPL10, PCSK9, PDLIM1, PGAP2, PXYLP1, RBBP8, RHPN2, ROGDI, SACM1L, SIK3, SLC40A1, SRI, SYNE2, TRAM2, TRMT6, TUBD1, UBAC2, UBE2G1, USP36, VPS26A, ZNF136

Column: 13555_2024_1298_MOESM1_ESM.pdf-144-EXOC4
Genes (43): ADAMTS1, AHCYL2, ARHGAP17, ATAD1, BIVM, BNIP2, BRPF1, CACNA2D1, CCDC126, COBL, DTNBP1, ELK4, EXOC3, FHOD1, GABPB2, GOLM2, GPR107, KANSL3, MATN2, MIMS1, MPZL3, NAB1, NOL11, NPAS2, PIEZO1, PLEKHS1, PLXNB2, RAB11B, RNF138, RXRB, SLC20A2, SLC38A9, SMARCC1, TELO2, TIGD1, TMEM168, TMEM52, TMUB2, UQCR10, YTHDF3, ZBTB33, ZNF408, ZNF440

Column: 13555_2024_1298_MOESM1_ESM.pdf-145-CCDC183
Genes (41): ANXA11, ATP12A, BCL2L12, CD46, CDC42SE1, DAG1, DKK2, DYNLT1, EIF3A, F2RL1, FAM114A2, FGD2, GANAB, HROB, IDS, LCP1, MPZL1, MTA2, MTCH1, NDEL1, NDUFB2, OAS2, PHACTR1, PLEK, PLEKHB2, POLH, RAB14, SARS2, SDCBP2, SEH1L, SLC44A4, SNRPC, TMEM106C, TMEM87A, TMEM94, UBA3, UBAP2L, UBR7, VPS35, ZBTB43, ZNF234

Column: 13555_2024_1298_MOESM1_ESM.pdf-146-BUD23
Genes (41): ADAMTSL3, ADAR, AP1B1, ARHGAP35, CACNA1C, CCNK, CNN2, DR1, EIF2B1, ELP3, ESRP2, GJB3, IER3IP1, IK, INTS1, IRAG2, LGMN, MAPK8, MUC15, MYDGF, MYNN, NPIPA9, NT5C2, PHF21A, PIGN, PRDM5, RGPD5, RIOK3, SEMA4D, SKA2, SLC12A2, SLC7A6, SPIDR, STAU1, TARDBP, TES, TFAM, TFE3, TIPARP, TMEM131, TSBP1
